Paper: PMC7002348
Source: Rummagene, which extracts columns of genes from supplementary tables. Genes are given as human symbols even where the study used another organism, and not in the table's order.

Column: mBio.03234-19-st003.docx-0-Gene_Name
Genes (6): NOP10, CCT7, GAPDH, SNRPD1, PDX1, RPL3
